Paper: PMC11214527 (part 2 of 2)
Gene lists read by software from the paper's tables and supplementary files (Rummagene). Names were converted to human gene symbols, whatever the organism studied; row order is not kept.

Column: mmc5.xlsx-RCOR3-gene
Genes (877): YIPF2, RBPMS2, ZNF512B, TOMM20, PSMA7, SMC2, ACADVL, HSP90AB1, NAA15, LUC7L3, SPATS2L, ACTG2, RPL10A, RWDD1, CD74, DBNDD1, TPMT, TCP1, MRPS18C, SORCS3, RNF169, ZNF501, KLK7, PABPC1L, UTP4, LMBR1L, OTX2, CSRP2, HERPUD2, APOE, NGRN, ODR4, PHLDB2, PYCR2, ABCE1, NOL10, RRS1, NMU, FOXB1, BIK, TMEM147, TASP1, CORO2B, TMEM200A, RPS25, MIF, RER1, GOLGB1, EEF1AKMT1, ZNF516, ERCC6L2, PPIB, DTNB, TOX3, SLC39A8, POLR2K, MDH1, SERPINH1, SMPDL3B, DLG4, RPUSD3, MSI2, SYF2, MAP2K4, GMNN, CCND1, MED14, TNNI3, IMPDH1, PROCA1, TPM3, SCRN3, MMP17, PRKG1, IRX2, SPRY1, ACAT2, PBDC1, ADAT1, ALG1, ISL1, UTRN, CYSTM1, WIPF3, ARHGAP42, CPNE2, TIMM44, PDK1, ENOPH1, OSER1, GPATCH4, CPZ, THAP3, CXADR, TSPYL2, ZNF800, HSD11B1L, MRPL57, H2AX, PCK2, PGP, ALPL, NSA2, PDXK, SLC43A3, PNMA2, H1-10, CAPN1, HSPA9, MAF1, P4HA1, CHST7, PODXL, IGFBP5, RPL28, CHGA, ATP5MK, H2AZ1, FEZ1, MAPK1IP1L, PDPN, ERH, AP1S2, RTN3, TMEM92, UBE2T, CXXC5, HLA-B, CFAP20DC, CCDC85B, EFNB2, ALDOA, RPS12, CHST4, AMZ2, HDGFL3, PSMC4, F3, TRMT61B, BNC2, DUS1L, DHCR24, PCMTD1, ZNF229, EFNB1, CD24, RRM2, MRPL36, TOMM7, IGFBP2, RBMS3, SHISA2, ADRM1, SHC2, BTD, BNIP3, CTSV, PNP, STC1, HMGCS1, TTC3, OXA1L, UBE2N, AKAP7, DNAJB11, RAD51C, MRPS12, BRD9, TERT, SLC25A6, KLK10, SIRT5, GPR137B, ZNF160, SF3B5, SHC1, ARPC5L, ESPN, NPM1, NPTN, NPTX1, TMEM45A, DUSP12, HIGD2A, SFRP2, CLIC1, SGCB, CCDC86, HMGN5, MTERF3, PNRC1, MTX2, DLD, COL1A2, ARC, CAV1, SLC7A3, EDIL3, MPV17, SELENOV, SP4, TOP2B, SDCCAG8, FGD4, DNMT3B, RNH1, TSNARE1, NUDT15, EIF4G1, HSPD1, JPT1, NUDC, POLR2G, UQCC3, DEF8, SRSF2, CRIPTO, DDX27, PRSS2, CNTNAP2, ZNF579, RPS14, SLC67A1, RPL12, TPI1, TP53I11, ZNF420, TLCD3B, VWC2, FADS2, PGAM1, AFG3L2, NDUFA3, UHRF1, ANKRD37, C19orf84, SDF2L1, CLCN5, B4GAT1, BZW1, TAC3, PRR14, ESRP1, MORN2, CACNG8, MAP1B, KIZ, FOXO1, YRDC, MAPK4, MAD2L2, DENR, CCDC47, LDHB, TUBB4B, EOMES, FGF17, KDM4B, ZNF593, TCP11L2, TMEM106B, LFNG, SMU1, ZEB1, NARF, ARRB1, KRT7, PRPSAP2, NOSTRIN, HNRNPA1, SIRT3, PTGIS, CELSR2, REXO2, CEP112, HPGD, ZIC2, SIX6, TCTA, HMX2, CALR, ZNF302, EIF4B, TAGLN, PAXX, MZF1, EGLN3, CDK2AP2, BRK1, GMPPA, CDK6, CHAF1A, MCFD2, RPS16, MTLN, ZP3, CHRNA5, IMP4, ID2, GPC6, POLD2, WDR77, RIOK3, AMPH, GLB1L3, KPNA2, GAR1, HP1BP3, RSPO3, PGM1, IER2, CYB5R1, MT1E, ACOXL, PLAAT3, GDF11, SLIRP, MMP24OS, KDM6B, PTP4A2, DLK1, PARP1, CYB5R2, LRRN1, NQO1, SP5, RANBP1, SLC2A3, THY1, VSNL1, KRABD4, CLP1, SERINC1, HS3ST5, GDF15, BASP1, SELENOP, EPS8L2, TLCD3A, COPG2, ARRDC3, PTTG1IP, SRM, CFAP96, TSPAN13, KHDRBS3, CCN2, TIMM23, PPP3CA, PSMC5, ABCA1, CREG2, NUCLEOLIN, PDE6B, CRABP1, LGR4, CAMK2N1, MMAB, ZNRF2, RPL41, FXYD7, GOT2, NAP1L4, MFSD8, PLPPR3, PCDH11X, MYMX, TIMM17A, MAP2, RRP36, UGP2, GANC, ITPR2, HMMR, KRT8, FSCN1, ACSS3, CHCHD10, HSPA5, RABGAP1L, EEF1A1, GPC2, RPS23, PTMS, RAB14, TRAF5, ANP32B, CDKN2AIP, RPSA, ATAD2, BST2, HNRNPAB, SPCS3, CD9, SSBP2, BNIP3L, ZYX, MBNL3, BGN, RPS9, RPL7A, NRXN1, ELOVL1, DARS1, CAPG, RCN1, WSB1, THAP8, SLC38A1, CASP3, TYMS, TNKS, PSMD11, IARS1, ARHGAP4, ELAC2, INSIG2, ANKRD13D, RPL22L1, MDN1, CXCL5, HSPA8, CCN1, TPST2, RPS8, ROMO1, TPM1, FAM204A, MEGF10, AK4, SPCS2, CSNK1G2, MGAT4C, FGD5, NRSN2, CGNL1, SYCE1L, TMEM158, SYT6, COL6A2, COX7C, SOCS1, OCLN, P2RY1, GNG12, YARS2, BUB3, RDH13, CCT6A, ADGRV1, SPACA9, HAT1, EIF3F, MANF, VCP, TLE5, TMEM64, SLC25A35, GCC2, DDX24, SGK1, CLU, FRAT2, POLR2L, TOMM5, COL5A2, VWDE, ATP5MC2, ZBTB41, PSMD12, ZNF296, NECTIN2, MRPL15, FOXJ1, RBX1, NEDD8, PTGR1, HSPH1, GTF3A, GPBP1, SLC16A3, SRP72, ATCAY, TMEM63A, RRAS, H1-0, EIF3M, MMP2, MOSPD1, SCOC, CAV2, MRPL2, MRPL21, RIMKLA, NOP10, CSRP1, SLC6A8, AGK, SH3BGRL3, SDAD1, FABP5, ALCAM, EIF2S2, ARMH4, SALL4, MRPL16, SACM1L, NOP16, NDUFAF8, SRPK3, CFAP95, L1TD1, DDIAS, AP3B2, THRA, EPHA1, SLC35B1, MPDU1, LDHA, RGS14, RPS19, CDC42EP1, RPL3, GPRC5B, CLMN, B4GALT6, FDFT1, PRKAG2, GABARAP, MCM7, TESC, VPS13A, DPYSL3, CTXN1, FAIM, P3H2, HLA-A, CYCS, AASS, SMUG1, CKB, CHRD, BTG1, UBE2L6, LEFTY1, AIMP2, NNAT, PMEL, FDPS, CNOT7, TRIM24, UTP11, HILPDA, FOCAD, IRAG1, CCDC186, BCL6, UST, CRPPA, DOP1A, C12orf75, PDK3, RUNX1T1, NTS, ATP5MC1, PRAG1, CLDN3, HLA-DPB1, SLC1A5, CELF5, HSPE1, ACTC1, MPP2, EFEMP1, KDM4C, ALG10, CA11, IFITM2, PDIA4, CCT2, METTL27, FLRT3, TUT4, FOXA2, NFE2L3, SYDE1, TUBB3, ID3, MED30, IGDCC3, TMSB4X, PSMF1, PDCD5, ENO1, ZMYM5, RSF1, TMEM248, CCDC112, GIGYF2, EHD2, SFRP1, TSC22D1, COA6, OLFML3, IFIT1, HMGCL, PA2G4, AKIRIN1, VAT1, GPC3, APELA, SOX21, SLC6A6, GPC4, CCND2, FSIP2, DNAJA1, MIXL1, PSMC2, AHSA1, KIF17, SPRY4, TAOK1, RBBP8, NGFR, TMEFF1, RPL13A, RPL24, HMGB1, NREP, RBM41, DDX54, ARLN, LITAF, KDM5B, WDR12, PEX11A, EIF4A2, ZIC3, MPND, RPF2, LRR1, PJA1, MED24, ID1, C12orf57, DYNC2I2, MYC, NME1, BICD1, DCTPP1, EML2, ADM, CXCL3, RHOT1, HAGHL, FCHO1, HARS1, ZFP36L1, DUT, PHB1, PRELID2, ROBO3, CXCL6, LIMD2, NINJ1, CNN3, ACOT13, RPLP1, SEPTIN6, ENO2, KRT18, ZNRD2, NIPA2, TXNIP, KDM3A, E2F4, PRH1, ARRDC4, PFKFB4, ALYREF, RORA, ST6GAL1, PIP4P2, FKBP11, TMEM126A, ZNF251, CA9, TDP2, PRPF19, ZSCAN18, DPYSL5, PRPF6, POLR2F, NDUFS6, KLHL24, ARID5B, ZNF10, MAML2, DYRK4, SOX2, MTF2, PMM2, MRPL14, HDAC9, RPS4X, RCOR3, MRPS23, TBXT, LIPA, LEPR, ID4, ACCS, DAGLB, PLAAT1, FARSB, TLN1, MFAP4, TMEM38B, EGLN1, PAK1IP1, EEF2, BCL7C, CAMK2D, NAP1L3, NME2, DNAH5, DPH1, CHID1, PGK1, TSN, ZSCAN9, TIMM8A, SDHAF4, EIF5, TAGLN2, TFDP2, GAPDH, NOLC1, CLIP3, DDX39A, CEP85L, RBFOX3, ATP1B2, TMEM80, TNIP1, HMGCR, DOK5, CXCL12, RPS19BP1, RALA, SOX18, ACTL6A, PLIN2, TRA2B, ZDBF2, TUBA1C, USP9X, CALCA, ITM2A, MXI1, MDFI, SKA1, SYNE2, NUDT5, HSDL1, SURF2, DPPA4, CEP20, DUSP22, NUDT14, TMEM181, PSMD14, IFI27L2, ETV4, NCKIPSD, ZNF844, ODAD3, IL17RD, MARCKS, IDO1, RPS24, ACTN3, LAGE3, EIF5B, FLNA, FKBP4, RFC2, AXL, TNNT1, SYN3, VRTN, NDUFS5, ERG28, MRPL37, DDIT4, NIFK, NCOA3, NFATC4, ITGAE, PAPSS2, CIART, GNA14, PREX2, COA3, NTMT1, PKM, MRPL18, ACOT9, C4orf33, DLGAP1, SERINC3, TERF1, HSP90AA1, NDUFAF4, KRT19, PSMB10, GNL2, PHACTR2, DDX21, STAT3, AP1M1, HRAS, SLC22A31, MYO1E, TOMM40, BCAP31, SMIM14, GSPT2, MFNG, GALM, MFGE8, DRC8, L2HGDH, NUP107, ADSL, TMEM33, CRYL1, ERP29, RAP1B, DDX5, CRABP2, PINLYP, CNMD, TRIOBP, TSR1, APMAP, TMSB15A, TMEM138, ZNF275, DUSP6, PAK1, NODAL, APLF, HEATR5B, GRN, SKA3, GART, CDKN1C, BAZ1A, TIMM13, LYAR, UQCRH, TRIM61, APEX1, WBP1, RANGRF, FAM124A, CDC42EP3, CLSPN, CYP4V2, PPA1, RPS28, FAM162A, SPINT2, CWC15, SLC39A14

Column: mmc5.xlsx-TP53-gene
Genes (905): HES3, RPSA, DUSP6, NR6A1, PRAF2, EPHA2, SPACA9, ZIC2, HSPA2, AKR1C3, LDHB, ODAD3, PYCARD, RPL15, MRPS26, MNS1, ALPK2, EPHA1, MXRA5, NRP2, IFFO2, PPIB, DPH6, SEMA6A, FSCN1, APP, FEZ1, MYBL2, S100A6, EEF1B2, PMP22, SNRPB, CALM3, RCN1, WDR48, PSMG1, CD248, SPATS2L, MAP1B, MZT2B, SLC16A2, SLTM, LRRC75B, MACO1, GNAS, PMEPA1, ITPRID2, ATP2B1, CD59, PIM2, SPC25, MRC2, XKR5, MICA, SERBP1, HELLS, PCDHGB6, L1TD1, H2AC25, BMP7, NME4, RPL37, POLR3G, ANO6, ANXA5, PLPP7, CFH, ADD2, STON1, PRDX1, HSPD1, TRIM25, LDHA, CD24, IFITM1, ADM, LIX1L, SCUBE3, ZNF510, RNASE4, PRR14L, SMURF2, WDR4, HINT2, HSP90AB1, SARDH, GRID2, PEBP1, COL6A3, SSBP3, PNPLA3, DHFR, LYPD6B, CHCHD10, HSPE1, BMP2, CRABP2, PPM1A, IGSF8, SEMA7A, ELAVL2, OLFML3, NOP16, PSIP1, SLC25A43, PGAM4, PAMR1, RPL5, TENT5A, FTL, H1-3, CSE1L, SPATA17, S100A1, SIX6, B3GALNT1, EMP3, MRPS23, P3H1, APRT, TSPAN3, EIF3A, ERLEC1, SIX3, TMEM132B, PHLDA3, HMX2, RHBDD2, ERI2, DLC1, RNF213, FGFBP1, TMEM63A, LEF1, TMEM33, INPP4B, FGF13, SPSB1, ATP5MC3, POLG2, SEPHS1, HYCC1, ISCA1, HNRNPU, PDLIM7, SNAI2, CAST, CEP15, S100A11, RPL7A, CAMKK2, ARPC5L, GPC4, ZNF121, PTPRZ1, TUBB6, TERF1, SDHA, ISM1, SLC40A1, CCK, GINS1, IL27RA, GREB1L, IQGAP2, RPL18, THBS1, FJX1, AUTS2, IFITM2, LUC7L3, COMMD3, SFRP1, RGMB, SMOC1, PIK3R3, PPP3CA, NASP, HSPA5, DPPA4, DUT, CIBAR1, MDH2, SPINT1, SPTBN1, EVA1B, EIF2S1, TUBB3, TET1, RRM2B, FGF10, NIPA1, VPS13B, MAD2L1, PSMG4, GABRB3, CDH2, ALDH7A1, SFRP2, THY1, THRAP3, COCH, NUP62, CLDN7, COL6A1, ESRP1, PIBF1, TP53, GDF15, ITM2A, ALAS1, PLXND1, EIF1AX, RPS9, DCUN1D5, B3GNT7, RPS13, RBM5, S100A16, MDK, EI24, MRAS, BMPR2, EBPL, CHCHD2, RBPMS2, IFI16, COA1, MAP4K1, COL2A1, PSPH, GAS7, SOX9, FLVCR1, PFDN6, CLVS2, CNOT9, MRPL11, NSRP1, CAP2, PFDN4, WLS, SHROOM3, PHC1, FABP5, ITGA4, OBI1, BST2, MEIS2, HSPA9, CTHRC1, CRB3, GBA1, CALCOCO1, LFNG, DPY19L1, VIM, KLHL27, ATF5, UBR5, NKX1-2, SUDS3, REXO2, ZNF208, TMEM263, MRPL46, WDR1, APELA, SNX5, FRMD4B, SAYSD1, PSAT1, KRT18, ZNF383, SYDE1, OGFOD3, GTF2H3, ADGRG2, ACTG1, SOCS1, DAD1, BTG3, RBP1, PTS, SERPINB6, FREM1, HLA-E, SULF2, SNRPA, CACNG8, DNPH1, SH3PXD2A, GAP43, PRSS23, ZEB2, MEST, IGFBP5, TKT, AKR1B10, AARSD1, RIPOR1, TXNL4A, STAMBPL1, EVX1, CYB5A, ZDHHC22, RPL10A, PNP, MLLT3, CDC42EP3, HSPB1, RPS6, ZDHHC13, PDYN, CTXN1, DPYSL3, TRIM28, SMC3, SEMA3B, MBD3, MAP1LC3A, ABHD14A, CDH3, LSM4, EGFR, RPL13, TACC1, TFPI, CDX2, RNASEH1, ATP5IF1, PFN2, GNG11, RPL24, DUSP4, ACTN1, ZNF420, FOSL2, ARNT, CDC20, PRRX2, ZNF593, GSTM5, GAA, COL5A3, CCDC80, CFAP45, CEP170, HSP90AA1, TTN, MMP11, ANKRD37, MYL12B, VSNL1, CCL2, LYPD1, NTM, CLDN10, COX5A, NME1, COXFA4, CD44, PRNP, KIAA1958, IER5L, TMUB2, PTGR3, C12orf75, KCNN1, CYYR1, RPL11, APOO, WFDC2, PDGFRB, MYL6B, KLF5, C4orf33, RRP7A, RNASEH2A, MRPS33, DNAH5, ANKRD1, PPP1CC, CISD1, SNRPE, NR2F2, BHLHE40, MDH1, FZD6, UBE2D2, ACTG2, GLA, LSM8, CIRBP, MFAP4, COX7B, TTYH1, DHTKD1, DRC4, LRRC59, RASA3, C1D, CLSTN2, EIF3E, PLK3, CRIPTO, MIS12, RRAS, CALCA, COL11A1, AHNAK, SRI, SELENOH, C11orf96, CKB, CFL2, STXBP2, CNTNAP2, UTP15, PDE8A, FOXO3, WNT5A, ATP5F1A, PHLDA2, MCRS1, TPM1, BNIP3, WDR44, MRPL47, CDH11, ETV4, APOE, PMAIP1, ADAMTS12, COL1A2, IRF7, TCAF1, DLK1, NLN, BGN, TIMP1, TIMP3, PAK1, GAD1, CRTC2, TMSB10, ACIN1, SRP9, COL5A1, PHC2, JUNB, BPNT2, ZNF770, PLOD3, ARPC1A, IFFO1, AP1M2, COL8A1, PSMA5, HNRNPC, RPL30, KDELR3, MFGE8, ARPC5, FOXH1, NIBAN2, SULT1A1, ATG4A, MATN2, ALDH3A2, ETFRF1, TMEM223, KIF5C, COX7C, PCNX2, COL5A2, TMEM88, FRMD6, CDK6, SSBP2, HDHD5, PCDH18, HSBP1L1, CYTL1, KRT222, CITED2, CD9, HAPLN1, LMNA, PHGDH, DAP, RND2, SGK1, APLNR, BCKDK, CCN2, MRM2, PSMB4, ZNF229, MSH2, ERCC3, SNRPF, EZR, CRPPA, CKAP4, RPS18, MRPL35, SEMA3E, EPHA4, CTBP2, SLC37A1, TGFBI, ITGB1, ADSS2, EDIL3, WDR12, USP44, CD99, HMGA2, LEFTY2, JARID2, MGST1, EFEMP1, LGALS8, TGFBR2, NCALD, PTMA, ERH, CXCR4, BACC1, ZNF483, FYN, ANXA2, MYDGF, IGFBP7, BCAP31, EEF1G, DAZAP2, ADAM19, PPP1R16A, FGFBP3, PRDM1, RUBCN, FGF17, CST3, SLC25A37, NRARP, HOXB2, FGFRL1, SPSB4, STRA6, RHOB, EFNB2, STON2, AATF, CD74, FN1, ERGIC3, B4GALT1, MICB, HESX1, DNMT3B, TADA3, GTF2F1, ZNF618, CNOT2, PAK2, MBP, PDZD4, RPS21, FGF8, EIF2AK4, EID1, RSPH9, SLC39A14, RBFA, RBFOX2, ACOT7, MARCKS, NPM1, AZIN1, CLEC11A, C6orf52, RANBP6, ARMC6, KRT19, ELF4, TRIM62, KPNB1, PIN4, CD63, PAM, SPRY1, SPARC, FSTL1, EIF3H, NPFFR2, KIF23, MAGED2, GPX8, QPCT, ANKRD36C, ERC1, NPC2, COL4A2, TMTC1, DDAH2, GRIA4, PYCR2, ZBTB4, CKS1B, OLFM2, SPOUT1, TAX1BP3, NOP53, TUFM, BAMBI, RPS27A, SMIM3, STXBP6, PRSS8, SH3BGRL3, TRIM61, SPICE1, SLC3A2, PCSK9, GBF1, ADGRL3, RNFT1, NUCKS1, NEDD9, SH2D4A, GPC3, HS3ST3B1, VCAN, RPL7, GATA3, ARHGAP28, RHOC, HRAS, PNRC2, SLIT3, STPG1, REX1BD, GNA14, CREB3L1, EPHB1, RPS27L, AIF1L, RAD23A, PTTG1, DHCR7, MYL6, RPL31, ELOA, NICOL1, DDT, SERPINE1, TGFB1, MPPED2, TMEM14B, CLCN4, UQCRH, ASS1, IFITM3, UQCRFS1, TMEM64, PRSS2, TTC3, FBN1, FKBP3, COL6A2, PSME1, CXADR, MGST2, TPBG, MMP2, WTIP, SAMHD1, PLPP1, SET, OTX2, HSPA8, MFAP2, TCN2, TXNL4B, MTA2, CHST4, TMSB4X, CLU, ZNF521, PA2G4, SOX2, PSMA7, SLC16A14, LIN28A, BUB3, TGFB1I1, EEF1A1, ACTB, TOMM5, CDH1, SEZ6L, FOXA1, YARS1, GYG1, KYNU, ZDHHC20, HNRNPD, TNFRSF19, MAGED4B, NAP1L1, MACROD1, ELAVL4, SNAPC5, ITGAV, SNRPN, SEC11C, MMP17, AFDN, SLC22A23, PSMA4, POLR1D, ITSN1, FBLN1, PGAM1, GCSH, MRPL39, COL1A1, CFAP418, GPR176, PALLD, NRBF2, NGRN, TXNDC5, ST3GAL1, TSTD1, CENPV, FABP3, EIF4B, AIG1, ANKRD42, CCT4, ITGA5, LRAT, RPS16, CDKN2AIP, LRRC4, PHACTR2, BIRC5, SERPINH1, COL9A2, RAD51C, SREBF2, ADGRL4, CTNNB1, NBPF1, ZEB1, TRPT1, RPS28, RPL12, JAK1, GPX4, LRPPRC, ARHGAP24, TFF3, TEDC1, HMGA1, RPL19, TIMM50, CCDC102A, VASN, TIMP2, LAMP1, NNAT, TRAM2, FSTL3, MYCN, EIF2S3, ARPP19, COX6A1, DES, EFEMP2, POLR2G, POU5F1, RPL27, AMACR, RPF2, GGH, B4GALT7, SEPTIN10, GATC, MMP9, LIMS3, NDUFB1, MDN1, HPGD, TNNT1, CCND1, RBPMS, SERPINI1, CBR1, RAN, ESAM, AP1M1, RPL22L1, ENO1, UAP1, WSCD1, PDZRN3, FBN2, SHC2, NANOG, SPTSSB, LAMA4, MRPL15, ADAMTS6, MAGED1, SYPL1, GPM6B, OSBPL10, MAN2B2, WWP2, EIF4A3, GMDS, IMPA2, ECM1, PHB1, PARK7, TMF1, NT5DC2, INPP5F, NDRG1, CLDN6, H1-1, KCNS3, NKIRAS1, FERMT1, PLA2R1, UBE2I, FBL, ATP1B3, RAMAC, CFAP95, LSM3, RALGDS, SLC35B2, BCL2L1, CHGA, ZNF703, FAM171A2, RBMS3, GNG5, H4C3, SLC27A3, MAD2L2, TOX3, HK1, PON2, STK4, IGFBP3, FOXD3, LGI1, DDIT4, TRIB1, FGF12, SLC25A5, COL4A1, CYCS, CENPX, NPM3, ERP29, GLI3, FZD10, F11R, PCBD1, TMSB15B, ALCAM, ABCD3, PKDCC, PIGQ, RPS4X, MRPL1, PRTG, ZFHX4, BASP1, EVA1A, TMED9, TFPI2, PLAUR, IRF2BPL, TMEM170B, NFE2L3, SRPX, LGALS1, CENPF, S100A13, NIT2, PTMS, DKK1, CATSPERZ, MRPS34, REM2, NRP1, RTL8C
